Paper: PMC9884503
Gene lists read by software from the paper's tables and supplementary files (Rummagene). Names were converted to human gene symbols, whatever the organism studied; row order is not kept.

Column: v1.xml-Table_1-Gene
Genes (9): MT-ATP6, MT-CO1, MT-CO3, MT-CYB, MT-ND1, MT-ND2, MT-ND3, MT-ND5, MT-ND6
